Paper: PMC5771654
Source: Rummagene, which extracts columns of genes from supplementary tables. Genes are given as human symbols even where the study used another organism, and not in the table's order.

Column: ces-01-115.nxml--Protein
Caption: TABLE 1. Proteins capable of fork reversal and/or restoration.See main text for relevant referencesBLMFANCMFBH1HLTFMMS22L/TONSLRAD54RECQ1SMARCAL1WRNZRANB3
Genes (8): WRN, ATRX, FANCM, BLM, FBH1, ZRANB3, HLTF, SMARCAL1
